Paper: PMC12631544
Source: Rummagene, which extracts columns of genes from supplementary tables. Genes are given as human symbols even where the study used another organism, and not in the table's order.

Column: VMS3-11-e70703.nxml-TABLE_2-Gene_name; VMS3-11-e70703.nxml-TABLE_4-Name_of_Protein; VMS3-11-e70703.nxml-TABLE_5-Gene_name; VMS3-11-e70703.nxml-TABLE_6-Gene_name; VMS3-11-e70703-s001.docx-0-Gene_Symbol
Genes (21): ARAF BRAF DUSP6 ELK1 ELK3 ELK4 ETS1 FOS GAB1 GRB2 HRAS JUN KRAS MAP2K1 MAP2K2 MAPK1 MAPK3 MST1 NRAS SOS1 STK3
